Source: Rummagene, which extracts columns of genes from supplementary tables. Genes are given as human symbols even where the study used another organism, and not in the table's order.

Genes (9): CIB2 USH1G CLRN1 ADGRV1 WHRN PCDH15 CDH23 USH1C USH2A
Column: v1.xml-Table_1-USH_type

Genes (9): PCDH15 CDH23 CLRN1 USH2A MYO7A USH1C ADGRV1 USH1G CIB2
Column: v1.xml-Table_1-Locus

Genes (8): USH1C USH2A CLRN1 MYO7A CIB2 WHRN PDZD7 USH1G
Column: v1.xml-Table_1-gene_name

Genes (8): CIB2 USH1C ADGRV1 USH2A WHRN PDZD7 CDH23 PCDH15
Column: v1.xml-Table_2-Gene_name

Genes (8): MYO7A CIB2 USH1C ADGRV1 CDH23 USH2A PCDH15 WHRN
Column: v1.xml-Table_2-USH_subtype

Paper: PMC4312720
